Paper: PMC7066867
Source: Rummagene, which extracts columns of genes from supplementary tables. Genes are given as human symbols even where the study used another organism, and not in the table's order.

Column: v1.xml-Table_1-Unnamed_1
Genes (8): PLK2 DCC C8orf34 NCAM1 DPYSL4 HTRA1 SOX5 SPON2
